Gene lists read by software from the paper's tables and supplementary files (Rummagene). Names were converted to human gene symbols, whatever the organism studied; row order is not kept.

Genes (10): TRIM44, CD274, TNFAIP3, JOSD1, USP8, CYLD, ZRANB1, USP20, CXCL12, OTUD7B
Column: 13046_2023_2900_MOESM9_ESM.docx-1-Gene
Caption: P62 and CYLD were purchased from GenePharma and the sequences are shown in Table **S2**  Supplementary Material 9: Table S2. Sequences of all siRNAs and RNA primers used in this study

Paper: PMC10675892
